Paper: PMC13588179
Gene lists read by software from the paper's tables and supplementary files (Rummagene). Names were converted to human gene symbols, whatever the organism studied; row order is not kept.

Column: sciadv.aef6767_sm.pdf-0-Gene
Genes (44): ARG1, CD200, CD244, CD274, CD276, CD300LB, CD300LF, CD33, CD47, CLEC12A, CLEC4A, CTLA4, FCER2, FCGR2B, FOXP3, HAVCR2, IGF2BP1, IL10, LAG3, LAIR1, LILRA1, LILRA5, LILRB1, LILRB2, LILRB3, NT5E, PDCD1, PDCD1LG2, PILRA, PTGS2, PVR, S100A8, S100A9, SELPLG, SIGLEC15, SIGLEC5, SIGLEC9, SIRPA, TGFB2, TIGIT, TNFRSF14, TNFRSF18, TNFSF14, VSIR
